Paper: PMC9082313
Gene lists read by software from the paper's tables and supplementary files (Rummagene). Names were converted to human gene symbols, whatever the organism studied; row order is not kept.

Column: DataSheet_2.xlsx-Table_S1-Table_S1_The_differentially_expressed_mRNAs_in_umbilical_cord_blood_exosomes_from_patients_with_GDM-M_compared_to_controls
Caption: to the criteria of fold change (FC) ≥ |2.0| and P < 0.05 ( **Tables S1–S3**)  Click here for additional data file
Genes (97): PROM1, WDR87, OR52E8, KDM5A, TOR1A, SDR39U1, MTCP1, ACOT1, GPR179, PLXNA2, ZNF583, CASTOR1, HSPA9, CSH1, C14orf132, CDH23, ZBTB17, NBEA, KDM1A, PLK4, HMCN2, MAGEE2, MLH3, MGME1, REP15, QRFPR, MYDGF, SYNGAP1, RAB18, SIRAL1, AIG1, LSM8, RHCG, ZNF608, SAMTOR, GDF3, BAZ2B, TRPM3, LGALS3BP, NFE2L1, IGFBP6, DNAJC24, DNAJC22, KIF21B, NUTM1, MRPL45, GASK1B, FGF17, TRMT2A, GH1, P2RY11, RHPN1, DDX54, LENG9, OR6A2, EIF4G3, SPIDR, ATXN3L, IFT172, DLK1, MYOD1, TDRKH, UPK3B, VAPA, ADRB1, SGCA, COL26A1, HNRNPC, KANK2, SMTNL1, KRT79, HTR3B, TBC1D31, PEX14, MT1HL1, SUN1, DDIT4, BMPR1B, FIGNL2, ZNF529, TOP1MT, ACTR3C, DTX4, DIAPH1, FBXL4, CAV3, MTG2, ITGB6, SERPINB12, HAP1, CFAP97D1, SLC51B, LAMTOR3, RAP1GAP2, TCP11L2, STARD7, ENPP1

Column: DataSheet_2.xlsx-Table_S3-Unnamed_1
Caption: to the criteria of fold change (FC) ≥ |2.0| and P < 0.05 ( **Tables S1–S3**)  Click here for additional data file
Genes (340): LARS2, TIMP1, AHI1, PANX2, GPATCH2L, USF2, YEATS2, FBXW5, GMPS, NUMA1, HNRNPA2B1, TEX10, SAMD4B, ZNF341, MASP1, RPS6KA4, ITGB6, PPP6R3, COPG1, TECR, SOS2, DENND2A, PHKA2, MTCH1, ZNF354B, IL4R, NUP205, MAMSTR, TGFBI, NUP88, ACTL6A, KHDC4, RTN2, ZNF142, UBE4B, IPO11, INO80, FERMT1, MLF2, GGT7, TSPAN1, PARD3, GIGYF2, GNAO1, PLXNB2, ARHGDIB, RSF1, KCNH1, SSH2, GIGYF1, ALDH4A1, HOXC11, CRIM1, CHRNA1, LRPPRC, ASAP3, FBN2, COPE, EIF4B, PCNT, HSPA9, FARP2, ACSF2, PTK6, PCNX2, CENPM, SCAP, GABRA3, CPED1, ACVR1, RAD9A, OPHN1, GPS2, NUP188, PTPRS, VWDE, PPP3CA, SERPINF1, CTC1, OXNAD1, OSBPL3, GNAI2, WNK1, MAP2K4, RCOR2, FAM53B, VPS33B, TMEM175, THBS1, VWF, USP9X, NMD3, PTPRN2, WDPCP, CYP27B1, USP31, SMIM24, PTPN12, CCSER2, PIK3R1, ITPR3, TLK1, PAQR5, HGD, NNT, PTPN14, ABCC1, TOP3A, EFR3B, SBF2, LRP1, DCLRE1C, CPSF7, SLC5A6, SGSM3, UBXN6, ALG8, PTTG1IP, FRAS1, ZDHHC23, EVPL, GRAMD1A, FLNC, SCHIP1, CPNE1, RBM10, HAUS6, EHBP1, CNPY3, EFEMP2, RAD54L2, VPS54, TTLL5, DYNC1H1, PIGG, ACER3, FHL3, CSMD3, COQ4, C2CD2, VIRMA, PSME4, ENTPD1, SERPINF2, FANCI, FHOD1, HECTD4, RELCH, NCOA2, ATXN2, SLC27A4, AKIP1, KANK1, RRP9, PLXNB1, HIRA, WDFY3, DIP2C, ABCC5, KMT2C, ASAP2, NAT10, GRIK2, CIRBP, ZNRD2, ZC3H13, SP140, BCKDHA, MTF2, ARHGAP23, USP22, DHX15, RNF13, TLE4, VANGL1, BCLAF1, IFT122, PABPC1L, PCNX1, ITGA2, ARFGEF2, HERC1, RBM4, NCOR2, SND1, PKHD1, PSIP1, GREB1, CARM1, ATP1A3, MSN, BAZ2B, WNT3, ZYG11A, MIA3, PAXBP1, ANK2, NDUFA10, DGCR8, SLC26A11, PIKFYVE, GNB1, HSPG2, KIFC3, FARP1, ESPL1, SIPA1L1, PFKP, VILL, CHFR, THBS3, KLHL29, TRAPPC10, EPO, SEC24A, GLO1, COG3, SLC38A10, CRAT, IPO8, HDAC4, SMG1, MAD1L1, TRAPPC6A, CNOT1, PIM3, ITCH, MCTP2, VAV2, PCMTD1, CCT6A, HADHA, PARP6, COL1A2, CARD11, LTBP1, CLPTM1, PKD1, CDV3, FAF1, EML2, NFIA, ASPHD1, QSOX1, SFMBT1, GRN, CDKL5, SPG11, QTRT1, RABGGTA, LTBP2, CLCC1, HACE1, SLAMF6, IQGAP1, PPM1F, GLI3, CTSB, COL5A2, SRSF3, ZYG11B, UBR4, ITGB7, ATXN1, KIF2A, SYNRG, MCM3AP, MKNK2, ARSL, VPS39, SDK1, ZDHHC11, BRAF, HUWE1, ST3GAL3, SPARC, MBOAT2, MCM6, BAZ1B, TNS3, SLC12A3, ATF6, FLNA, TBCD, MAP3K11, SEMA5A, SCUBE3, BST2, RBM5, COG4, CNOT6L, SLC35F5, RSRC1, ABR, PLCB3, GIT1, MED12L, SORL1, MAP2K1, SEC23B, MAPKBP1, PPP3CC, GRPEL1, MGA, PSPH, TUBA1B, ST7, CREBBP, SLC13A5, UVRAG, TRIM6-TRIM34, ARHGEF7, NUP153, CAD, ADCY3, CDK5RAP2, DNHD1, MAPK8IP1, CNTNAP1, GPR153, ZNF8, PRPS1, MAGED4B, MTRR, R3HCC1L, LRIG1, PHYKPL, RBPMS, RNF44, ATXN7L1, SLC38A6, TRAPPC9, IGF2R, COL26A1, LONP2, ABLIM1, PTPN13, ZDHHC4, MX1, SLC27A5
